Paper: PMC9241446 (part 45 of 50)
Source: Rummagene, which extracts columns of genes from supplementary tables. Genes are given as human symbols even where the study used another organism, and not in the table's order.

Column: DataSheet_1.xlsx-Supplementary_file_1-Unnamed_484
Caption: R-packages limma (28) and clusterProfiler (29) respectively. The gene set libraries for GSEA ( **Supplementary File 1**)  Gene set library for GSEA  Click here for additional data file
Genes (25): NR1H2, BCL10, WNT11, LTF, CTNNB1, PRKCSH, PRKD2, EIF5B, NME1, REST, NR1I2, LDB1, BMP2, LAMC1, SLTM, MYOCD, NCOR2, LONRF3, IL6, CAND1, VHL, DDX3X, DDX21, MXD1, NFYB

Column: DataSheet_1.xlsx-Supplementary_file_1-Unnamed_485
Caption: R-packages limma (28) and clusterProfiler (29) respectively. The gene set libraries for GSEA ( **Supplementary File 1**)  Gene set library for GSEA  Click here for additional data file
Genes (26): BCL7A, ID4, NOP2, MAPK1, HLTF, ACTC1, MRTFA, INS, TNFRSF13C, PLA2G1B, TCF3, TMIGD3, PRKDC, NFYC, HOXB2, ERCC2, CKS1B, IL6, PRICKLE1, BNIP2, ELP1, MESP1, ZEB2, VEGFA, YBX2, LONRF1

Column: DataSheet_1.xlsx-Supplementary_file_1-Unnamed_486
Caption: R-packages limma (28) and clusterProfiler (29) respectively. The gene set libraries for GSEA ( **Supplementary File 1**)  Gene set library for GSEA  Click here for additional data file
Genes (26): DELE1, GUSB, TSPAN7, MXD4, ARHGEF2, NR3C2, HOXB7, CLEC12A, YWHAQ, LAMC3, ITGB1BP1, MLX, PAX9, LAMC2, IL1A, KLHL40, RCN1, CLN5, MRTFB, INS, PTK2B, PRMT2, MALSU1, ELP2, IL26, PRDM16

Column: DataSheet_1.xlsx-Supplementary_file_1-Unnamed_487
Caption: R-packages limma (28) and clusterProfiler (29) respectively. The gene set libraries for GSEA ( **Supplementary File 1**)  Gene set library for GSEA  Click here for additional data file
Genes (23): PIK3R3, ABR, TEAD1, ATG4D, RPS4X, TNFRSF13B, NFIL3, KLHL41, AGPAT1, FERD3L, HMGA2, ELP3, NR3C1, DDIT3, PDE3B, HOXD3, MTF2, WNT4, FGFR2, IL1B, BNIP3, PRMT5, MVP

Column: DataSheet_1.xlsx-Supplementary_file_1-Unnamed_488
Caption: R-packages limma (28) and clusterProfiler (29) respectively. The gene set libraries for GSEA ( **Supplementary File 1**)  Gene set library for GSEA  Click here for additional data file
Genes (24): MYH9, TAF8, LAMC2, ZNF585A, CAND1, KLHL42, ELP4, PRDX3, RARB, CALR, MYOD1, CSTF2T, ACVR1B, PRMT1, ATG4C, ATF7IP, CTBP2, BST1, RSF1, BNIP1, DPP4, HOMEZ, TEAD2, ATP5IF1

Column: DataSheet_1.xlsx-Supplementary_file_1-Unnamed_489
Caption: R-packages limma (28) and clusterProfiler (29) respectively. The gene set libraries for GSEA ( **Supplementary File 1**)  Gene set library for GSEA  Click here for additional data file
Genes (21): ETV1, PIK3R2, EED, YTHDF1, IL27, REL, TFAP4, CXCL5, ZNF585B, TAF1, DSTYK, BARHL2, PPP2CA, DDX5, NKAP, MAPK1, NFIA, LYL1, ATG4B, PRKDC, NDUFS3

Column: DataSheet_1.xlsx-Supplementary_file_1-Unnamed_490
Caption: R-packages limma (28) and clusterProfiler (29) respectively. The gene set libraries for GSEA ( **Supplementary File 1**)  Gene set library for GSEA  Click here for additional data file
Genes (22): ZP3, LRRFIP1, TDG, ANKRD49, ZNF33B, MYSM1, CEACAM6, ENC1, ARNT2, MT3, TCF7L2, IL24, RARA, CSRNP1, STK4, IRF6, GUSB, PRDX5, NR6A1, H2BC1, ATG4A, ERBB4

Column: DataSheet_1.xlsx-Supplementary_file_1-Unnamed_491
Caption: R-packages limma (28) and clusterProfiler (29) respectively. The gene set libraries for GSEA ( **Supplementary File 1**)  Gene set library for GSEA  Click here for additional data file
Genes (20): SPEN, ABHD14B, GRK5, PRMT7, TRA2B, DOT1L, ERCC8, TAF4, WWC1, ZNF2, ZNF33A, WNT6, GAS6, YTHDF3, IFNK, ARHGEF2, XDH, PRDX2, ELK1, MAST1

Column: DataSheet_1.xlsx-Supplementary_file_1-Unnamed_492
Caption: R-packages limma (28) and clusterProfiler (29) respectively. The gene set libraries for GSEA ( **Supplementary File 1**)  Gene set library for GSEA  Click here for additional data file
Genes (21): NUP62, HOXD9, PRMT6, CSRNP2, PSMD11, ERBB2, VHL, ZNF354B, ZNF580, TNIP1, CD27, CASP8, TAF3, FOSB, HRAS, IL25, DAPK1, FBP1, WWC2, H2BC9, HIF1A

Column: DataSheet_1.xlsx-Supplementary_file_1-Unnamed_493
Caption: R-packages limma (28) and clusterProfiler (29) respectively. The gene set libraries for GSEA ( **Supplementary File 1**)  Gene set library for GSEA  Click here for additional data file
Genes (20): CSRNP3, MYO18A, NR1I2, DIP2A, DAPK3, WWC3, SGK2, ZNF354A, PSMD10, GPER1, CLOCK, HMGA1, ELK3, WNT11, BNIPL, SUZ12, NR1H3, UBE2V1, PODNL1, TGFB1

Column: DataSheet_1.xlsx-Supplementary_file_1-Unnamed_494
Caption: R-packages limma (28) and clusterProfiler (29) respectively. The gene set libraries for GSEA ( **Supplementary File 1**)  Gene set library for GSEA  Click here for additional data file
Genes (21): TIMELESS, EGF, KCTD1, PRMT9, ZNF350, CALR, CXCL8, PSMD13, ETV4, CASP9, WNT1, TFAP2B, IFNB1, KDM3A, NR1H2, PSEN1, FOXC2, H2BC3, ZNF354C, ELK4, BARD1

Column: DataSheet_1.xlsx-Supplementary_file_1-Unnamed_495
Caption: R-packages limma (28) and clusterProfiler (29) respectively. The gene set libraries for GSEA ( **Supplementary File 1**)  Gene set library for GSEA  Click here for additional data file
Genes (20): ZNF334, TGFB1, PRMT8, ETV5, BARHL1, THAP7, RTN4, MESP1, PPP3R1, ANXA1, UBE2I, SGK3, BMAL2, SERPINB9, CASP7, USP16, HOXB13, GSK3B, WNT2, H2BC5

Column: DataSheet_1.xlsx-Supplementary_file_1-Unnamed_496
Caption: R-packages limma (28) and clusterProfiler (29) respectively. The gene set libraries for GSEA ( **Supplementary File 1**)  Gene set library for GSEA  Click here for additional data file
Genes (21): SOX18, CD40, TGFB2, DDX3X, BMP7, ERBB2, PRMT3, GSK3A, REST, SIX1, NR1I3, ETS2, EEF1E1, ZFP14, RYBP, IL4R, RPL23, ANXA4, ZNF333, H1-5, H2BC17

Column: DataSheet_1.xlsx-Supplementary_file_1-Unnamed_497
Caption: R-packages limma (28) and clusterProfiler (29) respectively. The gene set libraries for GSEA ( **Supplementary File 1**)  Gene set library for GSEA  Click here for additional data file
Genes (20): FOXC1, ZNF160, MYRFL, GNRH1, UBE2V1, PSMD12, CDKN1B, FBXW11, CRY2, POFUT1, CCL3L1, H2BC15, LGI1, BDKRB1, ANXA5, ACVR2A, UBC, GALR3, PRDM16, NFYB

Column: DataSheet_1.xlsx-Supplementary_file_1-Unnamed_498
Caption: R-packages limma (28) and clusterProfiler (29) respectively. The gene set libraries for GSEA ( **Supplementary File 1**)  Gene set library for GSEA  Click here for additional data file
Genes (21): PSMD14, WNT5A, GALR2, TRIP4, AEBP1, H2BC12, DHX9, SERTAD3, NPR1, SGK1, PLCB1, CASP3, DEAF1, SETD3, CD70, CRY1, LYL1, NFYC, CLEC11A, PAX7, BMP6

Column: DataSheet_1.xlsx-Supplementary_file_1-Unnamed_499
Caption: R-packages limma (28) and clusterProfiler (29) respectively. The gene set libraries for GSEA ( **Supplementary File 1**)  Gene set library for GSEA  Click here for additional data file
Genes (21): MZB1, TMPRSS6, PINX1, TSC1, CAND2, SOX17, MTDH, H2BC11, CDKN1C, PRMT2, UBB, UBA7, BDKRB2, EP300, BRAF, SOX15, SETD3, OSM, BMP5, TSLIG3A, DDIT3

Column: DataSheet_1.xlsx-Supplementary_file_1-Unnamed_500
Caption: R-packages limma (28) and clusterProfiler (29) respectively. The gene set libraries for GSEA ( **Supplementary File 1**)  Gene set library for GSEA  Click here for additional data file
Genes (21): LIFR, WNT1, DKK1, CNOT10, SUV39H2, ILK, H2BC14, GALR1, GLP2R, ZIC3, PRMT5, CBX8, PAWR, CDKN1A, BCLAF1, TAF7, CHD5, SUFU, AHI1, PTPRU, CDKN1C

Column: DataSheet_1.xlsx-Supplementary_file_1-Unnamed_501
Caption: R-packages limma (28) and clusterProfiler (29) respectively. The gene set libraries for GSEA ( **Supplementary File 1**)  Gene set library for GSEA  Click here for additional data file
Genes (21): JARID2, TIAM1, PRMT1, ERN1, COL18A1, CXCL1, H2BC13, PAX2, NFYA, NIM1K, SOX11, CBX7, IL4, SUV39H1, WNT2, ZIC1, VCAM1, NDUFA13, IER2, TGFB1I1, PFDN5

Column: DataSheet_1.xlsx-Supplementary_file_1-Unnamed_502
Caption: R-packages limma (28) and clusterProfiler (29) respectively. The gene set libraries for GSEA ( **Supplementary File 1**)  Gene set library for GSEA  Click here for additional data file
Genes (20): MID1, ZNF589, IRF1, WNT11, TFAP2B, OTUD7B, SIX4, PHF1, LIN28A, HOXC4, MAST2, DOT1L, TNKS2, INS-IGF2, TSHR, PPP2CA, WNT3, ATG14, VDR, TRIB3

Column: DataSheet_1.xlsx-Supplementary_file_1-Unnamed_503
Caption: R-packages limma (28) and clusterProfiler (29) respectively. The gene set libraries for GSEA ( **Supplementary File 1**)  Gene set library for GSEA  Click here for additional data file
Genes (22): ZIC2, ZFHX3, NR6A1, CBL, ZSCAN21, CIC, LAMC1, BATF, GLI2, ERN2, PHF8, PTPRN, TENM1, SCIN, ANO2, WNT4, PTHLH, ELF1, JUNB, ATP1B4, ZP3, PAX8

Column: DataSheet_1.xlsx-Supplementary_file_1-Unnamed_504
Caption: R-packages limma (28) and clusterProfiler (29) respectively. The gene set libraries for GSEA ( **Supplementary File 1**)  Gene set library for GSEA  Click here for additional data file
Genes (20): PIK3R4, GAS1, BMP4, CDK10, CBX6, PHF8, GREM1, TAF7L, MYBL1, ZNF587, RMND5A, SLFN14, IL15RA, PPIA, HNF4G, ZNF2, ERBB4, ACVRL1, SFR1, CLOCK

Column: DataSheet_1.xlsx-Supplementary_file_1-Unnamed_505
Caption: R-packages limma (28) and clusterProfiler (29) respectively. The gene set libraries for GSEA ( **Supplementary File 1**)  Gene set library for GSEA  Click here for additional data file
Genes (21): HSPA1A, LDB2, TBC1D8, MZF1, CBX5, FAS, ASH2L, VHL, DCC, ELF2, SUPT4H1, SHQ1, CAND1, FUT1, ING2, ZNF345, IER5, REG3A, GAS6, ERBB3, ZNF354B

Column: DataSheet_1.xlsx-Supplementary_file_1-Unnamed_506
Caption: R-packages limma (28) and clusterProfiler (29) respectively. The gene set libraries for GSEA ( **Supplementary File 1**)  Gene set library for GSEA  Click here for additional data file
Genes (20): RET, TAF9, GPER1, GSTA2, ZNF354A, CAND2, HNRNPF, MYBL2, MYCN, ZNF586, ELF3, CD40, TCF7L2, FUT2, RTF1, CBX4, PCGF1, ZNF174, ZNF71, GLI1

Column: DataSheet_1.xlsx-Supplementary_file_1-Unnamed_507
Caption: R-packages limma (28) and clusterProfiler (29) respectively. The gene set libraries for GSEA ( **Supplementary File 1**)  Gene set library for GSEA  Click here for additional data file
Genes (19): TNFRSF11A, TCF7L1, GLI3, DACT3, CHM, BMP2, CGA, WWOX, MYADM, SMURF2, ELOC, TSLIG3B, ZNF354C, FUT5, CAPZA1, GTF2IRD1, TGFA, RMND5B, THRA

Column: DataSheet_1.xlsx-Supplementary_file_1-Unnamed_508
Caption: R-packages limma (28) and clusterProfiler (29) respectively. The gene set libraries for GSEA ( **Supplementary File 1**)  Gene set library for GSEA  Click here for additional data file
Genes (20): ING5, LDB1, DAPK2, TRIM2, CAV1, DSCC1, ALX1, KRAS, HNRNPD, MPHOSPH8, BRCA1, CDKN2A, LPXN, FUT4, IL6, ZNF326, BRWD1, REG3G, ZNF74, VHL

Column: DataSheet_1.xlsx-Supplementary_file_1-Unnamed_509
Caption: R-packages limma (28) and clusterProfiler (29) respectively. The gene set libraries for GSEA ( **Supplementary File 1**)  Gene set library for GSEA  Click here for additional data file
Genes (20): RIOK1, MTDH, NFATC4, EN1, VHLL, ABCG1, BMI1, NUCKS1, HILPDA, WNT1, DAPK1, MVD, UBE2N, ELF4, FUT7, ZSCAN26, EHMT1, TFAP2A, ZNF324, CBX2

Column: DataSheet_1.xlsx-Supplementary_file_1-Unnamed_510
Caption: R-packages limma (28) and clusterProfiler (29) respectively. The gene set libraries for GSEA ( **Supplementary File 1**)  Gene set library for GSEA  Click here for additional data file
Genes (19): PCSK6, DACT2, FUT6, ZIK1, HSPA1B, COLEC12, SPIN1, BCLAF1, NR1H3, CNTN1, DAPK3, BMAL2, CIART, TET3, SLC35F6, HMGA2, TNIP2, DENND4A, RELA

Column: DataSheet_1.xlsx-Supplementary_file_1-Unnamed_511
Caption: R-packages limma (28) and clusterProfiler (29) respectively. The gene set libraries for GSEA ( **Supplementary File 1**)  Gene set library for GSEA  Click here for additional data file
Genes (19): PRKN, NR1H2, AXIN1, CD3D, IRF4, RPS6KA5, PRL, PPIE, POU1F1, EPOR, PLA2G1B, ZFP14, CD86, ZNF157, FUT9, MGMT, TCF12, ZNF322, RIOK2

Column: DataSheet_1.xlsx-Supplementary_file_1-Unnamed_512
Caption: R-packages limma (28) and clusterProfiler (29) respectively. The gene set libraries for GSEA ( **Supplementary File 1**)  Gene set library for GSEA  Click here for additional data file
Genes (18): NOS3, POFUT1, RELA, PEX2, FLNB, ZNF320, NFATC3, BRD7, KDM1A, AATF, BRAT1, KIF14, IRF5, ZNF398, RBM4, IRAK2, MCF2, WWP1

Column: DataSheet_1.xlsx-Supplementary_file_1-Unnamed_513
Caption: R-packages limma (28) and clusterProfiler (29) respectively. The gene set libraries for GSEA ( **Supplementary File 1**)  Gene set library for GSEA  Click here for additional data file
Genes (19): SFPQ, MKNK1, SUPT6H, RPS6KB2, PLVAP, PPP3CA, GSN, NR1H4, TET2, TGFA, SIX3, RB1, SOD2, PRDM5, ETV6, SERTAD3, DBF4B, WWP2, TLE2

Column: DataSheet_1.xlsx-Supplementary_file_1-Unnamed_514
Caption: R-packages limma (28) and clusterProfiler (29) respectively. The gene set libraries for GSEA ( **Supplementary File 1**)  Gene set library for GSEA  Click here for additional data file
Genes (18): HFE, TLE1, ACVR2B, RRP1B, SBNO2, ARID4A, SIX4, NR1H4, PTPRK, NFATC2, TNIP3, IRAK3, RPS6KB1, ZNF155, THAP5, ZNF3, EP300, THBS1

Column: DataSheet_1.xlsx-Supplementary_file_1-Unnamed_515
Caption: R-packages limma (28) and clusterProfiler (29) respectively. The gene set libraries for GSEA ( **Supplementary File 1**)  Gene set library for GSEA  Click here for additional data file
Genes (18): INS, RPS7, ZNF154, PTHLH, HSBP1, IRF2, DHRS2, ZIC2, SUFU, MKNK2, USP3, BRCA1, PRDM2, PPP3CB, TET1, CD80, BMP6, TYMS

Column: DataSheet_1.xlsx-Supplementary_file_1-Unnamed_516
Caption: R-packages limma (28) and clusterProfiler (29) respectively. The gene set libraries for GSEA ( **Supplementary File 1**)  Gene set library for GSEA  Click here for additional data file
Genes (18): SERPINB9, NFATC1, INPPL1, ILF2, MITF, LOXL2, IRF3, PSRC1, IRAK1, ETV7, NCMAP, HNF4A, CNTF, KRAS, NFYA, BRCA2, CELSR2, NFIA

Column: DataSheet_1.xlsx-Supplementary_file_1-Unnamed_517
Caption: R-packages limma (28) and clusterProfiler (29) respectively. The gene set libraries for GSEA ( **Supplementary File 1**)  Gene set library for GSEA  Click here for additional data file
Genes (18): TFAP2B, LARP4B, HIPK2, ZNF7, RPS4X, MBTPS1, IRF8, STING1, UMOD, LOXL3, IFI6, CLIP3, TLE5, CAMK2D, REST, ZNF395, BMP4, HTATIP2

Column: DataSheet_1.xlsx-Supplementary_file_1-Unnamed_518
Caption: R-packages limma (28) and clusterProfiler (29) respectively. The gene set libraries for GSEA ( **Supplementary File 1**)  Gene set library for GSEA  Click here for additional data file
Genes (18): RPL11, ZFP36L2, LAMA3, ATP1B4, BTBD8, RYBP, PAX6, GCFC2, IRF6, ILF3, SMYD2, CDK11B, UFL1, MEIS2, ADGRB1, TNFRSF11B, ZNF8, PAK2

Column: DataSheet_1.xlsx-Supplementary_file_1-Unnamed_519
Caption: R-packages limma (28) and clusterProfiler (29) respectively. The gene set libraries for GSEA ( **Supplementary File 1**)  Gene set library for GSEA  Click here for additional data file
Genes (18): ZNF81, BMP2, RPS6KA1, MLX, PTPRJ, CCND1, HOXB1, ANGPTL4, LAMA2, ARHGAP35, TSC1, GNL3, CDK11A, IRF7, ILF2, HIC2, NFIB, ALDH1A2

Column: DataSheet_1.xlsx-Supplementary_file_1-Unnamed_520
Caption: R-packages limma (28) and clusterProfiler (29) respectively. The gene set libraries for GSEA ( **Supplementary File 1**)  Gene set library for GSEA  Click here for additional data file
Genes (16): S1PR1, DDX3X, RPS6KA3, TAF6, NFIC, LAMTOR5, LAMA5, DAPK2, NFIL3, ATOH8, HIC1, HNF4A, PTTG2, SFPQ, HIPK2, PAX3

Column: DataSheet_1.xlsx-Supplementary_file_1-Unnamed_521
Caption: R-packages limma (28) and clusterProfiler (29) respectively. The gene set libraries for GSEA ( **Supplementary File 1**)  Gene set library for GSEA  Click here for additional data file
Genes (18): IRF2, MZF1, KAT6B, ZP4, PHOX2B, AGT, ZNF391, VHL, RELT, ZNF83, BASP1, DAPK1, SMYD2, BBS7, FOSB, CAMK2A, INHA, ILK

Column: DataSheet_1.xlsx-Supplementary_file_1-Unnamed_522
Caption: R-packages limma (28) and clusterProfiler (29) respectively. The gene set libraries for GSEA ( **Supplementary File 1**)  Gene set library for GSEA  Click here for additional data file
Genes (18): ZNF84, PAX2, LAMA4, CTSH, ZNF71, SMAD4, ZP3, LYAR, ASCL2, AHRR, TBX22, CHD8, PDPK1, ILF3, PHLPP1, IFNG, PTK2B, COPS2

Column: DataSheet_1.xlsx-Supplementary_file_1-Unnamed_523
Caption: R-packages limma (28) and clusterProfiler (29) respectively. The gene set libraries for GSEA ( **Supplementary File 1**)  Gene set library for GSEA  Click here for additional data file
Genes (16): TBX21, CAMK2B, HMGB1, RERG, RLIM, AMELX, PHOX2A, TBX22, DAPK3, BRMS1L, KAT6A, HINFP, RARG, IL33, HGF, BACH1

Column: DataSheet_1.xlsx-Supplementary_file_1-Unnamed_524
Caption: R-packages limma (28) and clusterProfiler (29) respectively. The gene set libraries for GSEA ( **Supplementary File 1**)  Gene set library for GSEA  Click here for additional data file
Genes (17): NPM1, LAMA1, TBX21, LMTK2, ISG15, BACH2, FMN2, ZNF318, TIMELESS, ARHGDIG, ZNF74, KAT2B, HMGB2, IRF8, CAPN3, CD33, YEATS4

Column: DataSheet_1.xlsx-Supplementary_file_1-Unnamed_525
Caption: R-packages limma (28) and clusterProfiler (29) respectively. The gene set libraries for GSEA ( **Supplementary File 1**)  Gene set library for GSEA  Click here for additional data file
Genes (17): HSF4, ZEB2, IL34, KAT6B, ZNF317, ISG20, PLCB1, RNF6, PKD2, CBL, ING5, IRF7, ABCG1, KLHL41, FOXB2, PIK3R2, TBX20

Column: DataSheet_1.xlsx-Supplementary_file_1-Unnamed_526
Caption: R-packages limma (28) and clusterProfiler (29) respectively. The gene set libraries for GSEA ( **Supplementary File 1**)  Gene set library for GSEA  Click here for additional data file
Genes (16): RPS6KA5, ACVR1B, KLHL42, KAT6A, ASCL1, CDKN1B, DMAP1, GPBP1L1, DENND4A, RAI1, NPM1, EAPP, TAB3, FOXB1, KAT2A, ING3

Column: DataSheet_1.xlsx-Supplementary_file_1-Unnamed_527
Caption: R-packages limma (28) and clusterProfiler (29) respectively. The gene set libraries for GSEA ( **Supplementary File 1**)  Gene set library for GSEA  Click here for additional data file
Genes (17): PHF6, PPIE, PAK6, ING4, TAF1, PHIP, MAPK9, CGREF1, PAXBP1, ZNF318, MSX2, CREG1, IRAK1, RND1, MTA1, PAX8, TAB2

Column: DataSheet_1.xlsx-Supplementary_file_1-Unnamed_528
Caption: R-packages limma (28) and clusterProfiler (29) respectively. The gene set libraries for GSEA ( **Supplementary File 1**)  Gene set library for GSEA  Click here for additional data file
Genes (17): MAPK8, ZNF311, VGF, MYB, TGIF2, CDKN1C, PRTN3, AIFM2, RUNX1T1, RELA, IL17A, SYK, ADM2, FBP1, FLCN, GPER1, MTF1

Column: DataSheet_1.xlsx-Supplementary_file_1-Unnamed_529
Caption: R-packages limma (28) and clusterProfiler (29) respectively. The gene set libraries for GSEA ( **Supplementary File 1**)  Gene set library for GSEA  Click here for additional data file
Genes (17): BPTF, WHR1, TCHP, SUPT6H, PER3, CARD14, ZGPAT, ZSCAN10, WNT1, PBRM1, ADAMTSL4, GTF2I, TAL1, ERCC8, PSMD10, MYT1L, ADTRP

Column: DataSheet_1.xlsx-Supplementary_file_1-Unnamed_530
Caption: R-packages limma (28) and clusterProfiler (29) respectively. The gene set libraries for GSEA ( **Supplementary File 1**)  Gene set library for GSEA  Click here for additional data file
Genes (16): ZNF793, AKR1C2, RBM5, GAL, RBM4B, WNT2, TCTN3, NONO, NDUFA13, CHD8, USP47, MTF2, PRKCSH, TAB1, MYC, ERP29

Column: DataSheet_1.xlsx-Supplementary_file_1-Unnamed_531
Caption: R-packages limma (28) and clusterProfiler (29) respectively. The gene set libraries for GSEA ( **Supplementary File 1**)  Gene set library for GSEA  Click here for additional data file
Genes (16): PROX1, PER2, ARHGDIA, TRPS1, MSANTD1, RBM14, RARG, ZC3H10, ESR1, ZNF3, AIFM1, ACVR1C, IL7R, PHIP, ZNF792, RARB

Column: DataSheet_1.xlsx-Supplementary_file_1-Unnamed_532
Caption: R-packages limma (28) and clusterProfiler (29) respectively. The gene set libraries for GSEA ( **Supplementary File 1**)  Gene set library for GSEA  Click here for additional data file
Genes (17): ARHGDIB, WNT4, TCF25, AKR1C3, SMAD2, PRDM2, ESR2, REL, VHL, NKX2-1, CCL4L1, CSF2, HS1BP3, PRR9, BRMS1, HMGB1, PF4

Column: DataSheet_1.xlsx-Supplementary_file_1-Unnamed_533
Caption: R-packages limma (28) and clusterProfiler (29) respectively. The gene set libraries for GSEA ( **Supplementary File 1**)  Gene set library for GSEA  Click here for additional data file
Genes (16): YWHAH, CSF2RA, ZNF93, ZNF790, KIT, TCF21, RPS6KA2, RNF187, RARA, MOSPD1, CELSR2, PRMT1, MAPK3, ACVR1B, ZNF148, SMAD4

Column: DataSheet_1.xlsx-Supplementary_file_1-Unnamed_534
Caption: R-packages limma (28) and clusterProfiler (29) respectively. The gene set libraries for GSEA ( **Supplementary File 1**)  Gene set library for GSEA  Click here for additional data file
Genes (17): ZNF146, HOXD4, CSF2RB, PSPC1, CAND1, NONO, NIBAN2, PODN, ZNF7, IRF2BPL, RACK1, EPO, XIAP, ATF7IP, SPEG, GLI2, POLK

Column: DataSheet_1.xlsx-Supplementary_file_1-Unnamed_535
Caption: R-packages limma (28) and clusterProfiler (29) respectively. The gene set libraries for GSEA ( **Supplementary File 1**)  Gene set library for GSEA  Click here for additional data file
Genes (16): UBTFL1, HOXD8, GLI3, ZNF8, NRIP1, TMEM14A, ARID5A, VHL, CSF2, PER1, POU1F1, HCK, UBN1, NDFIP1, MAPK1, CNN2

Column: DataSheet_1.xlsx-Supplementary_file_1-Unnamed_536
Caption: R-packages limma (28) and clusterProfiler (29) respectively. The gene set libraries for GSEA ( **Supplementary File 1**)  Gene set library for GSEA  Click here for additional data file
Genes (15): RPS6, H1-5, ZNF593, ARID5B, IL18RAP, ZNF81, HDGF, PTK2B, SLURP1, PARK7, TAF15, ING4, CSF1, TCF7, NOS2

Column: DataSheet_1.xlsx-Supplementary_file_1-Unnamed_537
Caption: R-packages limma (28) and clusterProfiler (29) respectively. The gene set libraries for GSEA ( **Supplementary File 1**)  Gene set library for GSEA  Click here for additional data file
Genes (17): PCGF2, SDR16C5, TCF3, NDFIP2, CAMK2G, ESR1, TNF, DDX17, UBC, CDK18, NR1I2, KIAA1958, EPGN, BNIP3, PTTG2, SEMA4D, NIBAN2

Column: DataSheet_1.xlsx-Supplementary_file_1-Unnamed_538
Caption: R-packages limma (28) and clusterProfiler (29) respectively. The gene set libraries for GSEA ( **Supplementary File 1**)  Gene set library for GSEA  Click here for additional data file
Genes (13): ZNF350, CHGB, ZNF568, ZNF83, KIT, FOXA3, NIBAN1, TCEAL9, DACT1, HIPK3, ZNF383, USF2, UBB

Column: DataSheet_1.xlsx-Supplementary_file_1-Unnamed_539
Caption: R-packages limma (28) and clusterProfiler (29) respectively. The gene set libraries for GSEA ( **Supplementary File 1**)  Gene set library for GSEA  Click here for additional data file
Genes (15): GCM1, ZNF567, ELL, ZNF84, USF1, DLC1, FOXA2, ZNF140, TCEAL8, TCFL5, POU3F3, CDK19, PARK7, COPS5, CHAD

Column: DataSheet_1.xlsx-Supplementary_file_1-Unnamed_540
Caption: R-packages limma (28) and clusterProfiler (29) respectively. The gene set libraries for GSEA ( **Supplementary File 1**)  Gene set library for GSEA  Click here for additional data file
Genes (14): FZD7, WSB1, FOXA1, TBX22, ZNF189, IL36RN, MADD, UPK3B, AHR, TAF1, BRD7, HMGN5, MESP1, XIAP

Column: DataSheet_1.xlsx-Supplementary_file_1-Unnamed_541
Caption: R-packages limma (28) and clusterProfiler (29) respectively. The gene set libraries for GSEA ( **Supplementary File 1**)  Gene set library for GSEA  Click here for additional data file
Genes (15): IGBP1, IL6R, TCEAL7, TBX21, CLU, PSRC1, NR1D2, MELK, GHRH, IL26, PICALM, ZFHX3, NR1I3, ZNF564, WSB2

Column: DataSheet_1.xlsx-Supplementary_file_1-Unnamed_542
Caption: R-packages limma (28) and clusterProfiler (29) respectively. The gene set libraries for GSEA ( **Supplementary File 1**)  Gene set library for GSEA  Click here for additional data file
Genes (15): TERF2, OBSCN, EED, GLYCTK, HMGA2, GREM1, TNF, GHRL, PRDM16, HSF4, TCEAL6, HSPA9, CAPRIN1, FHOD1, TLE2

Column: DataSheet_1.xlsx-Supplementary_file_1-Unnamed_543
Caption: R-packages limma (28) and clusterProfiler (29) respectively. The gene set libraries for GSEA ( **Supplementary File 1**)  Gene set library for GSEA  Click here for additional data file
Genes (15): HMGN5, CD47, HCFC1, ZNF91, TCEAL5, GPBP1L1, TLE1, HIF3A, AKR1B1, POU2F1, SERPIND1, NUP133, REST, IAPP, TCF7L2

Column: DataSheet_1.xlsx-Supplementary_file_1-Unnamed_544
Caption: R-packages limma (28) and clusterProfiler (29) respectively. The gene set libraries for GSEA ( **Supplementary File 1**)  Gene set library for GSEA  Click here for additional data file
Genes (15): DDRGK1, JAGN1, N4BP2L2, PAK6, HMGA1, ERCC2, NSD1, ATG10, SPEN, PTP4A3, GCLC, EPCAM, SEMA4D, PHIP, IL21

Column: DataSheet_1.xlsx-Supplementary_file_1-Unnamed_545
Caption: R-packages limma (28) and clusterProfiler (29) respectively. The gene set libraries for GSEA ( **Supplementary File 1**)  Gene set library for GSEA  Click here for additional data file
Genes (15): TGIF2, CDH3, ZNF93, TNIK, KDM2B, TCEAL4, CTNNB1, EVA1A, MMP1, BMAL2, CSRP3, ZNF37A, ERCC3, YY1AP1, MITF

Column: DataSheet_1.xlsx-Supplementary_file_1-Unnamed_546
Caption: R-packages limma (28) and clusterProfiler (29) respectively. The gene set libraries for GSEA ( **Supplementary File 1**)  Gene set library for GSEA  Click here for additional data file
Genes (15): TERT, PASK, TCEAL3, AKR1B1, MRE11, MMP2, BPTF, PSPC1, ILF3, MACROH2A1, NSD1, TGFBR1, TSPAN7, PRKCQ, MNT

Column: DataSheet_1.xlsx-Supplementary_file_1-Unnamed_547
Caption: R-packages limma (28) and clusterProfiler (29) respectively. The gene set libraries for GSEA ( **Supplementary File 1**)  Gene set library for GSEA  Click here for additional data file
Genes (15): HINFP, PTN, TEC, VTCN1, DNM2, ZNF138, MMP3, TAF9, HYAL2, MDFIC, TCEAL2, CDH1, KCTD1, NONO, TEAD1

Column: DataSheet_1.xlsx-Supplementary_file_1-Unnamed_548
Caption: R-packages limma (28) and clusterProfiler (29) respectively. The gene set libraries for GSEA ( **Supplementary File 1**)  Gene set library for GSEA  Click here for additional data file
Genes (15): HSPA8, DERL2, LAMP3, NIBAN2, MEX3B, ESR1, EP300, TAF8, ZIM2, HIC2, HOXB7, TEAD2, ACVR2B, THAP1, FGF19

Column: DataSheet_1.xlsx-Supplementary_file_1-Unnamed_549
Caption: R-packages limma (28) and clusterProfiler (29) respectively. The gene set libraries for GSEA ( **Supplementary File 1**)  Gene set library for GSEA  Click here for additional data file
Genes (15): SMARCAD1, PARK7, BMP2, TAF1, TEAD3, ERCC6, ESR2, MSN, ESM1, HIC1, SUFU, ZNF136, ASB9, LRRFIP1, ZNF789

Column: DataSheet_1.xlsx-Supplementary_file_1-Unnamed_550
Caption: R-packages limma (28) and clusterProfiler (29) respectively. The gene set libraries for GSEA ( **Supplementary File 1**)  Gene set library for GSEA  Click here for additional data file
Genes (15): RPS3, TFAP2B, ZNF93, ZNF304, TEAD4, CNOT7, ZNF135, CALCA, CLU, SFPQ, MNT, IFNLR1, ADPRH, TAF7, REST

Column: DataSheet_1.xlsx-Supplementary_file_1-Unnamed_551
Caption: R-packages limma (28) and clusterProfiler (29) respectively. The gene set libraries for GSEA ( **Supplementary File 1**)  Gene set library for GSEA  Click here for additional data file
Genes (14): CREBZF, IRF2, TNF, EOMES, STOX1, WWOX, ASB7, CRY2, MT3, RPL5, CNOT1, CXCR2, PSPC1, ZNF302

Column: DataSheet_1.xlsx-Supplementary_file_1-Unnamed_552
Caption: R-packages limma (28) and clusterProfiler (29) respectively. The gene set libraries for GSEA ( **Supplementary File 1**)  Gene set library for GSEA  Click here for additional data file
Genes (15): CRY1, FGD1, UBTFL1, CAMK2N1, OPRM1, CARM1, ZNF134, CDK10, ZP3, ZIM3, DEAF1, CNOT2, TFAP2C, BRD4, ESRRB

Column: DataSheet_1.xlsx-Supplementary_file_1-Unnamed_553
Caption: R-packages limma (28) and clusterProfiler (29) respectively. The gene set libraries for GSEA ( **Supplementary File 1**)  Gene set library for GSEA  Click here for additional data file
Genes (15): IRAK4, TANK, GEMIN5, KAT6B, SERTAD1, IFNK, MAP2K2, CDKN2B, DDIT3, TAF4, ASB8, RPL6, TFAP2D, CHMP1A, ZNF300

Column: DataSheet_1.xlsx-Supplementary_file_1-Unnamed_554
Caption: R-packages limma (28) and clusterProfiler (29) respectively. The gene set libraries for GSEA ( **Supplementary File 1**)  Gene set library for GSEA  Click here for additional data file
Genes (14): FLOT2, UBE2I, ZMYND11, ZNF132, OAS1, COPS2, ZNF782, TCF7, ASB5, TAF3, FGD2, TAF7, NR1H3, MAP2K3

Column: DataSheet_1.xlsx-Supplementary_file_1-Unnamed_555
Caption: R-packages limma (28) and clusterProfiler (29) respectively. The gene set libraries for GSEA ( **Supplementary File 1**)  Gene set library for GSEA  Click here for additional data file
Genes (14): YEATS2, F2R, NR1H2, ZBTB35, TCF3, FGD3, KDM4A, TAF2, TRIB3, MMP9, CDK12, TERF2IP, TFAP2E, MAP2K2

Column: DataSheet_1.xlsx-Supplementary_file_1-Unnamed_556
Caption: R-packages limma (28) and clusterProfiler (29) respectively. The gene set libraries for GSEA ( **Supplementary File 1**)  Gene set library for GSEA  Click here for additional data file
Genes (13): IL3, ASB6, TAF3, LDB2, MAP2K1, POU2F1, FGD4, OSR2, HOXD3, GTF2H1, KAT6A, HP1BP3, HRAS

Column: DataSheet_1.xlsx-Supplementary_file_1-Unnamed_557
Caption: R-packages limma (28) and clusterProfiler (29) respectively. The gene set libraries for GSEA ( **Supplementary File 1**)  Gene set library for GSEA  Click here for additional data file
Genes (15): IL2, MAP2K3, CDK13, ATXN7L3B, DYRK1B, TIPARP, PYCARD, NR1H4, ENPP7, RHOXF1, ZNF177, ZNF318, OSR1, GCM1, PLA2G1B
